Paper: PMC3575507
Gene lists read by software from the paper's tables and supplementary files (Rummagene). Names were converted to human gene symbols, whatever the organism studied; row order is not kept.

Column: pone.0056820.pdf-0-Unnamed_0
Genes (12): CCL22, CX3CL1, CCL2, CCL5, CCL8, CCL3, CXCL10, CCL4, CXCL11, CXCL9, CXCL12, CXCL16
